Gene lists read by software from the paper's tables and supplementary files (Rummagene). Names were converted to human gene symbols, whatever the organism studied; row order is not kept.

Genes (2152): RUVBL1 ACADM ETFB SNRPE ACTR3 APEX1 TTC3 MYO1G TUBB CEBPZ MOB1B INA NRF1 EIF1 OAT ACTA2 LRRC8E NUP210 PPIF RPL26L1 XPNPEP3 BLVRB HSPE1 APOA1 CNDP2 CHP1 ACSL3 ACAT1 ADAR SEC23A MAST1 H2BC5 SRP54 KRT1 DNAJA1 ACTR2 CCT8 GLO1 OGG1 CPNE8 TBC1D5 HSPA4L PGAM2 PIP4K2B MTREX PDCD11 DDX4 ACTR3B MECP2 MAK RPS15 IKBKB PTGES3 HSPA1B CHD4 DDX27 EIF3F VPS29 PLEC PSMA8 ABHD14B NUDT21 PSMA3 ZCCHC10 CCT6A RAB21 RHOJ CNIH4 CPNE9 COLGALT1 EIF2A RPA1 H2BC12 EIF4G1 HRAS SEPTIN11 SAMHD1 IQGAP1 RPS21 STXBP2 GSN TMOD2 NLN NOC4L CORO7 NIT2 XPO5 PRPF19 H2AC20 GSPT2 ARL1 EIF2S1 HEATR3 NRDC HLA-B PCNA VPS35 PTBP2 PARP1 EIF2S2 PSMB2 MAPK14 CARS1 HMGCLL1 ATG5 RPN1 ABCD3 TUBA3E GINS4 PZP PCSK6 KPNA4 LGALS3 LAMP2 PSMD13 PDS5A FGFR2 SIRT6 ILF2 FARSB CDK5 THOC6 TPM3 AIP NUP43 DYNC1LI1 H2AC6 LRRC59 RPL27A TPD52L2 RTCA MYL9 RECQL AIMP2 S100A6 GSE1 CDC73 RPL36A CDK3 PRPF40A SERPINH1 CKAP4 PRMT8 DYNC1I2 NDUFA12 MYO1C LAP3 PPP2R5D GTF2IRD2 GSTO1 PSAT1 HNRNPAB H2AC7 SNRPF EIF5B SNX3 DPYSL2 KRT9 APBB1IP GANAB ITPA LARP1B ZYX YWHAE G3BP2 AP2A1 FRG1 RPS17 GPX3 GSPT1 ITGB1 TOR1AIP1 MYH10 PDIA4 ALDH18A1 PNN RAB8B RRS1 RALY SCAMP2 DOK2 PTDSS1 CDK11A EIF4A3 ARF5 AGO3 LARS1 ATP1A1 SULT1A4 RPL7A PAXX MLEC UAP1L1 RABGGTA SUV39H2 NUP155 ATP1A2 CBX3 DPP9 BAZ1B SLC25A3 TUBB2A AKR1B1 SNX1 ILKAP XRCC6 USP5 DSTN SUMO3 GCN1 TRIM25 YARS1 TRIP12 CTPS1 CCDC196 SMAP2 AK3 COPE TNPO1 H1-5 PARVG PPM1G GTF3C5 MAPK1 TUBA1C POLR2G ZMPSTE24 CPSF6 HNRNPL CTPS2 NCF1 GFM1 LTF CUL4B P2RX6 ARL3 TUBA4A CYB5R3 PPT1 DHX37 YES1 RAB11A TRIM21 GNL2 CLIC4 RAP1A IPO7 FABP1 VPS26A RBM17 PPIB KRT14 PRDX2 BAX ACO1 TTLL12 TBC1D8B PTPA PSMD3 TAPBP MDH1 RNF130 RPL37 XRCC5 SND1 GK CFL2 CDC20 BANF1 TBL1XR1 HARS1 POLR2C MCM3 DECR1 ADSS2 PPIAL4A RCL1 PYCARD RPSA2 GORASP2 CKAP5 SLC25A4 SRPK2 POTEJ DDX6 TMEM109 EIF2B1 CAB39 HNRNPA1L3 IMPDH1 EIF3A BID GRSF1 U2AF1L4 EBP FARSA PRMT1 ACTBL2 CAPZB SMARCA5 DDX10 DDX39A RPL9 SRSF5 RCC1 GLOD4 ACTN1 RPS16 KRT26 HNRNPF H3-7 FGG PPP2CA RPL3 SUV39H1 H2BC26 PRPS1L1 LAIR2 BCAP31 HNRNPK ACTN2 POLR1C CDK20 NSF UPF1 RSF1 RPS27L TUBA4B AGO1 GMFG VASP RPL7 SHMT2 DNAJC7 COPB2 PSMA4 SLC2A1 HSPH1 LACTB2 PHF5A PLOD3 CDK9 VIM KRT16 DDX3Y ATXN10 FBLN1 TPI1 SARS1 COMT UGGT1 TUBB8B APOE TBL3 IMP3 SUCLG2 STK4 LYZ SDC2 ACTG1 RPL18A ENO1 VAMP8 H2AC18 NARS1 HK1 CPNE1 DNTTIP2 CDK17 TMED7 AP3D1 CCDC47 RAD50 CNPY3 ACSL4 CORO1A POLR2J3 PPIH MYADM TRNT1 SRI TIAL1 NAXE RAB5B CLPP ECHDC1 BMS1 ARL8B IQGAP3 ARF1 AP1M2 PTGR1 TMOD1 CYFIP1 TLN1 HBA1 QNG1 OGDH SRPK1 PFKL ARHGAP11B UFC1 SEPTIN8 RAB27B STK10 RAB5A VPS4B SAP30BP MPHOSPH10 ST13 CHI3L1 SLC25A5 RPL10L ATL3 SNRPA1 PSME1 AHNAK PRKCSH LDHC NCF4 RPL4 HPRT1 ECM1 ERLIN1 MRPS23 FASN H1-0 ARFGEF1 AFG3L2 ARF3 LAIR1 CHRAC1 SDSL RCOR1 CAMK2B ARPC5 DES SRSF10 NUDC GLUD1 XPO1 TUBA1B POLR2B GTF2I HADHA IMP4 DPM1 CS CSNK2A1 HSD17B11 APOA4 METAP2 HNRNPCL3 NME2 FAU RAB25 SP100 ARHGDIA ACTA1 CCT7 RPL26 GTPBP4 UTP6 ACAT2 SERPINB9 DNMT1 MSH6 TXNRD1 COPS4 MMS19 PPA1 TAGLN3 NAIP KRT76 MRTO4 SAFB2 EIF3B UBA52 CANX PPIAL4F PRPF8 GAA MOGS EWSR1 IGLL5 PDHB SMCHD1 DNALI1 HSPD1 KIAA0930 ATP5PO CX3CL1 CDK1 RPS6KA6 PRKAR2A DKC1 LNPEP API5 HNRNPCL2 NONO U2AF2 RPA3 RPS4X FGR GSTM5 RANBP1 FBL PYGM PURA RPS3A TUBB6 PEAK1 HSP90AA1 BZW2 ALDH9A1 TUBB8 ITIH4 MRPL18 FABP5 RHOU RSL24D1 CSNK2A3 HSD17B12 CHCHD3 ACADVL CFL1 FCGR1A TNPO3 KHDRBS2 EMG1 RAB6B PAFAH1B2 H2BC3 H2BC9 COL1A2 CHAF1B CSE1L RBMXL2 CRNKL1 IMPA1 EIF2B4 DYNC1H1 NUCLEOLIN RPS4Y2 SERPINB10 F2 PYCR2 MRPS28 FYN RAB1A GRK2 BUB3 P3H1 POFUT1 VPS4A CTSG STAT1 H2BC12L MYO1E AKR7A2 RPS9 DDX18 XRN2 RAB18 GPI HNRNPUL2 CCDC13 SSR1 ACLY TMEM43 CHD1 ARF4 UTS2 PARK7 HLA-A GMPS PNPT1 IGF2BP3 SETSIP EEF1D PPIC EIF5AL1 TAP1 SAP18 KIF11 CNBP CWC22 ARHGAP9 NOL11 SRRT CZIB HMGCL POLR2D EIF4H SERPINF1 ACSL1 FUS H2BC14 AP1G1 GSTM2 RNPS1 ECH1 HNRNPA2B1 CNP TOP1 COL4A5 EPHX1 RAD23B HEATR1 KPNA2 AP3B1 TOP2B PA2G4 DLD LIMA1 UGT2B15 CAMK1 BDH1 MASTL UQCRQ HNRNPH3 NHP2 THOC2 LGALS8 SNAP23 SRSF6 CHD2 DCPS ATP6V1C1 TXNDC17 HNRNPD HNRNPA3 RPL18 MNDA RNH1 COX6C RAB35 RPN2 VAT1 IVD IGF2BP2 YWHAG GABARAP MCCC1 CCT6B PSMB6 COL1A1 HMGB3 RFC2 MICAL1 ATP5PB NLRP1 DDX39B H2BC13 PGM2 ATP5F1B HSD17B10 HMGN4 ECPAS CTBP2 ANKHD1 PCBP1 STOM UBA7 PSMC5 FUBP1 DDOST PRPF3 LSM8 HNRNPU DAP3 ACOT2 HNRNPR HSPA4 RPL11 PDHA1 SCAMP3 GSTK1 RPL23A NRAS KHSRP MDC1 H2BC1 KRT8 POR SPCS2 TMCO1 MAK16 PABPC1L PPP1CC MAP1S HSPB1 AK2 NCAPD2 MRPL19 CYFIP2 NAP1L4 PNP AUP1 EPB41L2 SSBP1 H2BC4 REV1 PAICS ARCN1 SH3BP1 PPP2R2C TAOK3 IGFBP7 RPS27 ATP5PD RO60 IGF2BP1 EIF3K CYRIA PSMD8 RPL29 CTSZ SEC24C BCKDHB UCHL5 PRPF4 PSMC1 ARHGDIB DPP7 ATP2A1 TTN STK24 CUL2 MPST CAMK2A KARS1 RPS20 RPS6 YTHDF3 GNAI1 TMEM33 ESYT2 LRPPRC H2AC12 PLEK DNM1 CDC5L RIOX1 C9 MAN2B1 KRT6A HSPA9 RAN PRDX1 EEF1A1 EIF5A PSMD12 MCM5 DDX17 S100A4 CKB AP3B2 CAMK2D ARHGAP45 PMVK CCT3 RPL21 WDR91 LCK BTF3L4 ARPC4 BCCIP CBX5 DARS1 GNPDA1 SLIRP EIF4G2 HNRNPH1 TOP2A INPPL1 PDLIM7 HNRNPA1L2 MKI67 OSTC WDR12 PPP4C F13A1 DDX46 TRIP13 H2AC4 VARS1 CISD2 PPP1R7 AGT CD44 DERA CNTRL KCTD16 TWF1 WAS CORO1C NAP1L1 DAZAP1 OGDHL COPG1 YBX3 TK1 ARSB BSG PLEKHG2 SSH3 SAR1A YY1 PECAM1 MRPL15 HADHB MAP4K4 HSPA1L PPP1CA KRT77 ALYREF RBMX MRPL13 NDUFA10 DOCK8 SUMO1 VKORC1 EIF3I ANP32B CLNS1A WDR74 PFKP LAS1L YTHDF2 RPL30 PSMB8 NUCKS1 ATP6V1H RAB7A ATG3 PRDX5 RDH12 ATAD3C GNAQ STK3 PPP6C ME1 CENPV ADSL SNRNP200 SUB1 GOLPH3 TMED5 DDX42 RALYL GALK1 RFC4 AGPS SRP14 NOC2L DSC2 TUBA1A TALDO1 RPS6KA2 SAE1 PHIP MCM6 TDRD7 MAGOHB PEBP1 RPL13A MAGEB1 TARDBP NAA15 RPL10A LMNA GRB2 LYPLA1 SRSF9 MRPL16 EEF1G NEFH NOMO1 XPO7 IDH3A EEF2 ATP6V1B2 MSH2 IMMT STK25 PKIB RBMXL1 HK2 PHB2 PSMD7 CLTC RPS14 SWAP70 DRG1 APEH VDAC1 CORO6 CELF2 UTP11 KRT74 PCYOX1 SRSF12 H3-3A ACOT7 TPM4 DNAJC3 TMX1 TMT1B ARPC1A MYO1F TCEA1 SYNCRIP CDK2 BTF3 TBC1D15 PLG CNN2 LYN PCBP2 UBE2K DDX50 SULT1A2 CAPN2 NDUFB11 P4HB DDT AGO2 LMAN1 LPCAT2 RPF1 NOLC1 MAP2K1 BRIX1 LARP1 SUPT16H DLAT SFXN1 DNPH1 PACSIN2 CCNB1 YWHAB CSRP1 DIRAS2 ZNF207 SEC22B SMS TRIM28 SCP2 CERS2 MAPK15 MPHOSPH8 EIF3E H1-3 CYCS GORASP1 KPNB1 RRP15 ATP12A CAPNS1 DDB1 KRT6B PPIAL4G CORO1B SMC2 FAM25G CPT1A PLIN3 RING1 TXN MRPS34 GNB2 CPPED1 ADRM1 PHGDH NIP7 USO1 ATP1A4 KRT71 TPP1 IPO4 SORD ATP5MC2 PDS5B THBD CDK12 NOP58 IK UGP2 FLII RAP2C KRT2 UBE2NL ELAVL2 ERLIN2 CLIC1 UHRF1 DDX5 PREP EHD3 GNAI2 EEF1B2 RPS26 STAT6 BLVRA ESD SUCLG1 EIF4E COPB1 VDAC3 PSMC4 SNRPD3 TUBAL3 RHOQ CMYA5 MAP2K2 RAC3 H2AC21 ATP6V1A SOD1 ITGB2 RPS7 TUBB1 UBB MOB1A WDR82 ANXA2 POTEI NTRK1 HMGA1 CPNE6 SEC11A CDK16 PRKCB RPL22 PAK3 RFC5 HERC4 PABPN1 KATNAL2 SMC1A GFPT1 CYRIB DNM3 EDC4 ARHGEF1 ACTG2 GMFB HSPA2 WDR1 CILK1 PABPC1L2A HNRNPUL1 UQCRC2 HMBS SMAP1 MEPCE H2BC17 H2AC14 YTHDF1 EIF6 KIF2B FGB EMILIN2 SSR4 HDHD5 PLS3 DPP3 C4B SLC25A1 RPS27A NIPSNAP3A ATP5MC3 CHMP2A UFL1 CAMK2G SLC75A1 RCOR3 ATP4A EIF3L EIF3J CTSC CLEC11A PRR14L PSD2 QARS1 ARPC1B FGFR1 KIF5B CUL4A MYDGF CDK13 A2M KRT6C MYL6B MINK1 RPS19 CSTB AHSA1 RTN3 CTDSPL2 TPM1 PAK2 POLR2J MT-CO2 GFUS SNU13 HADH HNRNPDL CALM3 ACO2 KRI1 DDX56 DRG2 POLD1 UBA2 DNPEP ABCA6 SNRPA SEC62 PES1 DUSP23 MEF2D SMU1 TUBA8 COPG2 SERPINF2 EIF4E1B FSCN2 SDHA EIF2S3B MBNL2 ARHGEF2 ATP6V1E2 H3C15 DDX47 PSAP CDK11B PWP2 WDR43 GLUD2 RBM28 RFC1 ELMO1 HCLS1 PSMC2 PRDX6 GSTM1 YBX2 HBB RUVBL2 LGALS1 UBLCP1 BLMH SERBP1 MSN PPIA KIF2A EPS15 PEX11B SYK GNB3 GDI1 ATP1A3 RNASET2 EIF1AY LUC7L3 H2BC15 RPS3 RDX PSMB3 SRSF3 ENO2 UQCRFS1 LBR PABPC4 FEN1 CBS RPLP1 CUL1 RPL7L1 CUL3 RBBP4 GNPDA2 PPA2 RRP1 TBCA CLPX ARR3 RPL6 PHF14 HDAC2 HBG2 LTA4H KPNA6 RPS12 PCID2 MAGEB10 ALDH16A1 ALDOA TPM2 MRPL44 ADH5 DUT MTHFD1 SRSF8 LRTM3 RAB1B SLC25A24 GET3 H3C1 NEFM U2AF1 AAAS CGAS HSP90AB1 RPL10 HEXB PLPBP UBE2M ATAD2 MAST3 DNAJA2 ANXA11 CBR1 SRSF4 H1-2 ASS1 SFXN3 SEPTIN2 RPS8 HNRNPM GDI2 ATP6V1B1 EFTUD2 SACM1L KRT28 POTEF RNASEH2A VKORC1L1 BROX PCBP3 MAGOH CMPK1 PYGL KCNAB2 SYPL1 RAB32 SACS ACTN3 PSMD1 PSMD6 DUSP3 IDH1 COX5A RARS1 AKR1A1 ERP44 COASY PLCH1 ELAVL1 AIMP1 TSPO LMNB2 NMT1 FIGNL1 PGAM1 ANXA5 ACTB KRT78 SSB CRKL UBE2L3 EIF2AK2 CSNK2B GSTM3 HLA-C MYH14 RTRAF IPO9 GART TSLIG3A SEMA4F PPP2R2A KRR1 RHOG GLMN BCLAF1 HSDL2 NUBP1 SAFB MYL12A CAND1 HMGB1 PSMA7 KRT5 PDIA3 CDC37 CDC42 MYO18A MAGEB2 GRK3 UTP15 ISG15 TGFBI SET PGAM4 COPS5 RPL5 SMARCA2 CSNK2A2 UBC PTPN6 ESF1 ATP5F1D NASP SSRP1 SIPA1L1 GAPVD1 RIOK2 HBE1 CIRBP LDHB NUCB2 KPNA1 ANXA7 PLS1 CLIC2 KCTD12 PRKCA RBM39 KTN1 PTMA EML3 PYCR1 PDCD6 CPSF7 PSMD2 GAPDH ITIH2 LRRC47 RHOV S100A11 HSPA8 RPS4Y1 EHD1 AP1M1 PTCD3 HSP90B1 STMN2 NCBP1 MIF SNX12 ATAD3A C1orf35 KRT4 PUF60 PABPC1 HCK POLR2K FSCN1 SUCLA2 STMN1 PPP1R37 PSMA6 PRPS2 LTV1 PSME2 AP1B1 XPNPEP1 RPS23 GNA12 TUBB3 CDK18 STING1 YWHAH HPCAL1 WDR46 PRKCD HNRNPCL1 LGALS9B DDX21 HMG20A HMGN1 POP1 ANKRD13B USP14 CCDC137 ADK RPSA KDM2B ARPC5L STAT3 POLR2E RPL32 ELOC ACTL6A PUM3 PPID XPOT KRT13 IQGAP2 RAB10 NPM1 SLC25A11 GTF2B RAB2B GNAO1 QPRT IRAK4 SERPINI2 H2AC25 PPP6R1 UTP18 MATR3 EFHD1 SUMO4 MYLK GTF2IRD2B ITGB7 PDCD4 WARS1 STAU1 PRKCQ AP2B1 RRP7A RBM3 PSMC6 SMARCA4 ANP32E SP140L AFG2A RSL1D1 MYL6 PPP2R1B NOP9 ECHS1 RPS15A RBM15 RBPJ PCDHB2 PKM ANXA1 GSTP1 DHX9 CTBP1 TNPO2 ADAMTS13 MTA2 RCC2 SNRPB BOP1 AP3M2 ANPEP MRE11 LGALS9C HYOU1 AGO4 RPS6KA3 BAG2 NEFL GNAI3 CYC1 SNRPD2 EIF5A2 APAF1 PGK2 HSPA5 GSTM4 RPL13 SEC31A EIF3G NAT10 CMSS1 DTYMK PABPC3 CDK4 MTOR TOMM40 CTNNBL1 FN1 HNRNPH2 MTA1 LDHA LSM3 POLR2F GNB1 MEIOC SF3B1 ME2 POLD2 C3 AHCY MYH11 MTHFD1L PGLS EBNA1BP2 SH3BGRL PLD3 MRI1 CAMK1D TUBB4B WDR3 PDXK EIF3C SNRPD1 LRRC8C RAC1 TUFM DHX29 DDX24 MCM4 PHB1 CAT PATL1 NOL6 MAT2B SLC3A2 PSMC3 GFAP SH3BGRL3 ACTC1 ELL RPL12 PGRMC1 INPP5D LANCL1 FGFR4 CALR TRA2B RBM19 HGH1 SFPQ NOMO2 EFHD2 HMGB2 KRT79 SF1 FKBP5 COQ6 PRTN3 DOCK2 NDUFB10 RAP1B UBE2V2 MEMO1 DDX54 SF3A2 NOP2 MTA3 LCP1 ASAH1 GBE1 VDAC2 BRWD1 ATN1 SRPRB GPER1 ABRACL MCM7 H2BC11 STK26 CAPG FBLL1 TNIK TIMM50 SERPINB6 ERH SERPINB1 RTCB RPL35A S100A8 KRT7 ABCE1 MAT2A RAB6A SATB1 RBM34 UBA1 ATP5MF CHD1L SUGT1 PPP1CB KRAS SCYL1 AP2A2 RPS18 YBX1 FREM2 RACK1 FDPS GYS1 SNRPG STOML2 RPL24 APMAP YWHAZ TKT DDX3X UROD H2AZ2 AP2M1 EIF3CL SNRNP70 NIFK PAK1 PPP5C ATP5MC1 RPL34 NSDHL GARS1 SERPINB8 AKR7A3 HBS1L ALDOC NACA EIF1B FUBP3 RPS5 CSDE1 MRPS31 PPIE PICALM LASP1 DNM1L VAV3 DBT GAR1 SRP9 G3BP1 RAB14 GMIP HNRNPA0 LIMS1 RPL17 IPO5 ARMC8 PRDX4 ATP5F1A KDM3B DDTL TRIM23 SEC63 ARL8A POLDIP2 UTP4 SARNP PPIAL4H RPLP0 CDK14 TUBB2B NAA10 RAB27A CPNE3 DNAJA3 KRT73 ATP1B3 SEC23B DEK EPRS1 CLTCL1 PSMD4 MYBBP1A ATAD1 STRBP LONP1 GRHPR HDLBP AP1G2 RPL15 EIF3D PSME3 SLC25A10 HDAC1 UMPS EEF1A2 OPA1 PKP2 UQCRC1 TMED9 RPS11 LIG3 ELANE DCAF13 SLC29A1 SNRPB2 VBP1 PALS2 RPL31 SF3B2 LSM4 CTSD PSMB9 PABPC4L DENR CAP2 NUP50 RPL23 IDH2 CARHSP1 EIF4A1 RPS2 RNF2 CPNE2 PREX1 PCK2 EIF3M KIF2C CCDC40 RPL14 H2AZ1 FTSJ3 C1QBP AKR7L HSPA6 SRSF2 RAB11B CRP UBE2V1 HARS2 MBNL1 CES1 HAT1 LIG1 SRSF7 NDUFS3 TPP2 SUMO2 ALB SNX2 HP1BP3 PPME1 SHMT1 B2M SULT1A1 PPAN POTEE VTA1 SRM CPNE4 ERMP1 STT3A RPL36AL KRT84 TPT1 QKI CDK15 LUC7L2 ESYT1 SCCPDH COTL1 TXNL1 SF3A3 PSPC1 RPL27 TWF2 FCGRT H1-1 ANXA13 ACTL6B HNRNPA1 SRPRA OSTF1 PGD RPL8 BRD3 SRC TARS1 RTN4 NAPA PIP4K2A MAGEC2 SLC22A8 ACAA2 SEC61A1 ALDH2 UBTF GNS SRSF11 TAF15 PCMT1 HTATIP2 CENPC EZR ATIC HMGN2 ALDOB DLST MCM8 PGAM5 RANBP6 ARPC2 PPP3CA HSD17B4 LUC7L ACTR3C NCSTN COIL SQOR PDCD6IP VCP FAF1 MTPN GABARAPL2 CHMP1A PSMB4 H1-4 NDUFA6 GLYR1 SATB2 DNM2 MAST2 CTSS ABT1 KHDRBS1 KDM1A PSMA1 MACROH2A2 PSMB1 ETFA SCAF8 LDHAL6A UGT2B17 TMPO CPNE5 RBBP7 HBD H2BK1 MYH9 METAP1 CAP1 TLN2 SNX5 GPX1 CAPZA1 PRPS1 MAPRE1 SCN8A THBS1 ANK2 NUDT5 FGA EHD4 CCT4 USP10 SAR1B SRSF1 KRT24 ACAD9 EIF3H RAB2A RPS10 CACYBP DCD STIP1 HNMT MAPK3 H4C1 PSMA5 TMED2 H2AJ IRF5 RPLP2 RAB8A TRAPPC9 ZFP42 TOR1A PTBP1 UQCR10 RHOA RNPEP WDR26 TRAP1 DHX15 TP53RK MCTS1 FGFR3 KRT25 TMOD3 RPF2 NXF1 MAGEB4 H3-4 IDH3B PLCG2 CPNE7 BLK PPP2R5C RAP1GDS1 PSMD11 LSM12 GPX4 ATP5F1C VRK1 WDFY1 ANXA4 GCFC2 PYGB OLA1 UBE2N GLRX3 EIF1AX SMARCA1 SF3B6 FH PRDX3 APRT G6PD CENPE CCT5 PFN1 RPS24 GTPBP1 PSIP1 GNL3 PPM1F LMAN2 BRWD3 SCAF4 WDFY3 OTUB1 RANGAP1 H2BC21 NAPRT PARP10 AARS1 PPP2CB PABPN1L TMED8 PTBP3 IDE TOP1MT KRT27 C4A ATP5MG SF3A1 TRA2A ALDH1B1 CBX1 RPS25 POLR2J2 ARPC3 PPIAL4D RPL39 BZW1 KRT75 AATF ATP6V1E1 EMC3 RANBP3 RSU1 CHAF1A NAA50 IMPDH2 ARHGAP15 CBFB NNT OR1M1 TUBA3D TOMM70 EIF2S3 DNAJC9 PCBP4 NOMO3 OXSR1 LARP7 EIF5 IARS1 SOD2 ARF6 MRPL4 NSUN2 H2AC11 ERP29 SLC25A31 ARFGEF2 DYNLL1 GRWD1 ACOT1 ILF3 CRABP1 DIAPH1 GABARAPL1 PAFAH1B3 CNN3 BRD4 SLC25A6 NOL10 CCAR2 HKDC1 MDH2 OTUD6B SERPINC1 NUP93 SPIN1 DDX52 F5 TUBB4A ZC3H11A CRMP1 RPL38 DYNLL2 ARHGAP1 TSNAX VCL PGK1 SNRPN NOB1 NOL7 NAMPT NME3 USP39 IARS2 LMNB1 XAB2 ANXA6 HINT1 LSM2 MCM2 RAB5C ATP2A2 ENO3 DNAJB11 STAU2 PSMA2 VAV1 EXOSC6 RPL35 PDHX GSS H1-10 MTDH RPA2 ELAVL4 PRKRA RUFY1 KRT10 AP3M1 LGALS9 RBM14 CFTR POLR2H AIFM1 HDGF NOP16 GPD2 COPZ1 ZNF280C GNA13 PPP2R1A ATAD3B HINT2 FNBP1 NUP133 CAPRIN1 SMC3 YWHAQ HBZ RAC2 KRT72 RHEB EIF4G3 CCT2 RHOC TYMP PFDN2 RPS6KA1 BAG6 UBA6 MCMBP PTER H2AC1 C7 SF3B3 ATP13A1 TAGLN2 COL4A1 EIF4A2 FAH DCXR ISG20L2 DAD1 HPCA NOP56 NPEPPS RPS13 RAB13 PPCS H3-5 PSMD10 PRMT5 H1-6 DDX1 H2AX GAPDHS HNRNPC MYH7B MRPL1 H2BC18 RPL28 RNASE2 SRP72 RAB39A PSMB10 MACROH2A1 NME1 RPL19 DIMT1 RPS28 ARL6IP5 KRT17 HBG1 NEB PRKDC SRRM2 SPTBN4 TCP1 RHOT1 NTPCR AHSG ECI1 ETF1 CAPN1 CA2 CLIC5 PPIAL4C KRT3 SH3KBP1 GRPEL1 FERMT3 UTP23 THOP1 SFN TFRC STRAP CDK6 MAST4 GNB4 MYL12B CSK TMED10 PKLR GOT2 ABCF2 TNNT2 MTCH2 RPL36 PDIA6 SEPTIN6 COPA ACTN4 COX4I1
Column: mmc2.xlsx-Proteins-Gene

Paper: PMC12870474
